Gene lists read by software from the paper's tables and supplementary files (Rummagene). Names were converted to human gene symbols, whatever the organism studied; row order is not kept.

Genes (7): GAPDH, LPL, STEAP1, FAS, MDH2, ATOX1, MCAT
Column: 12917_2022_Article_3286.nxml--Genes
Caption: ground, stored in individual tubes containing RNALater (Ambion, Austin, TX, USA) and frozen at -**8**  G. gallus genes, housekeeping genes for chickens and their specific primers used in RT-qPCR analysisFASLPLMDHCuZnSODMTmTORGSK 3BAKT 1SLC31A1 (CTR1)ATOX1STEAP1β-actinGAPDH

Paper: PMC9195228
